Gene lists read by software from the paper's tables and supplementary files (Rummagene). Names were converted to human gene symbols, whatever the organism studied; row order is not kept.

Genes (6): CDCA3, CDCA8, CDCA7, CDCA2, CDCA5, CDCA4
Column: jcav11p5727.nxml--Gene
Caption: As the results listed in Table **1**  The significant changes of CDCAs expressions in transcriptional level between hepatocellular carcinoma tissues and normal liver tissuesCDCA2CDCA3CDCA4CDCA5CDCA7CDCA8

Paper: PMC7477449
